Gene lists read by software from the paper's tables and supplementary files (Rummagene). Names were converted to human gene symbols, whatever the organism studied; row order is not kept.

Genes (13): WTAP, METTL14, ALKBH5, METTL3, YTHDC1, YTHDF1, YTHDF2, VIRMA, FTO, ZC3H13, HNRNPC, RBM15, YTHDC2
Column: fgene-11-00994.nxml--m6A_regulators
Caption: in cancer group were significantly down-regulated (P < 0.05). The details were shown in **Table 2**  The differential expression levels of 13 m6A RNA methylation regulators between lung adenocarcinoma samples and normal control samplesYTHDF1FTOMETTL14YTHDF2ZC3H13YTHDC1RBM15METTL3HNRNPCKIAA1429WTAPALKBH5YTHDC2

Paper: PMC7477360
